Gene lists read by software from the paper's tables and supplementary files (Rummagene). Names were converted to human gene symbols, whatever the organism studied; row order is not kept.

Genes (1472): HSP90AA1 SLC16A14 H3C4 GLS SQLE CCL5 USP1 NUP62 GDAP2 FOXO3B PPP2R1B CUL3 PREPL GSK3B SPATA2 AGO3 EED HAUS3 TP53RK CFAP97 COX11 G3BP2 SEC11A ZNF322 IQCJ-SCHIP1 SERPINA3 CEP41 TDG EAPP DEPDC1 RRP1B CLDN4 TSG101 RNF121 TGFA TTBK2 MCPH1 HNRNPUL2 EMP2 SKP2 BRWD1 EIF2S2 MLEC GOLT1B CHURC1 MTFR1 LRRC8D EPB41L5 NTN4 PDSS1 TRAF1 RPS2 RFTN1 CTH PDCD4 DPYD TM9SF4 FGD6 RPL37 RABL2B PLA2G12A HOMER3 STOM RAB39B UBE2D2 APOL6 LRRC8B KIF1B C6orf52 C18orf32 PDPK1 NET1 SLC35G1 FOXO1 PECR SMIM14 ARFGAP3 MOSPD2 KCNN4 GPRC5B DCP1A NUCKS1 ERAP2 SMAD6 KIF3C ZNF84 RALBP1 COA1 PLEK2 ADIPOR1 GORAB RCC1 AMY1C CSTPP1 PHTF2 CCNE2 EIF2AK4 TRIOBP C5orf15 JAZF1 PRUNE1 CDCA4 CREB5 PRELID2 PFDN2 SYNGR1 DDIT4L ZBED8 SMIM13 ARMCX3 SLC31A2 ZNG1B KCTD20 IER3IP1 HDAC4 RAB28 SNTB2 CHSY1 NAA50 OIP5 CXCL3 ZEB2 IFNAR2 RRP15 HACD3 CT45A5 CNNM3 DNAJA2 FAM228B PPIP5K2 EIF2S1 CFAP20DC ITGA2 ZNF655 ZNF236 GPAM KCNH1 BLTP3A SEPSECS SLC15A4 WDR45B CEBPG ZNF493 GPR158 RRBP1 IGF2BP3 TMX3 TMEM17 LMO4 AGO4 SCLT1 GRB10 SPOPL CT45A8 ARHGAP32 OXTR SGMS1 HSDL2 ASAH1 RAB3B HHAT PMVK HECTD2 RBSN USP6NL MCUB SNX4 SLC36A1 ZNF37A CABLES2 XRCC4 STARD10 EGFR CEP43 ZDHHC11B NALCN SYNPO TOR1AIP1 TMEM268 FKBP4 APH1B NECAP2 ALG5 PPP1R7 ERLIN2 ZNF90 UBE3A CDS2 RIN2 UBE2R2 USF3 RFC5 SPCS3 SLC2A3 ITGB3 KLHL15 CPSF6 RFPL4AL1 STN1 ACO1 UQCC1 SFXN1 TIA1 MFSD12 BTG2 LY6K TUBGCP4 CEP57 APPL1 SLC35E4 PHETA1 IER5L EBI3 OLFML2B NHLRC3 DMD FAM13A ATP5MC3 NIBAN1 ERGIC2 PICALM FGFR1OP2 PCLAF INIP EPB41L4B AMN1 C5orf34 RAD18 EIF4E NIPA1 FNBP1 ESCO2 RAB40B TMTC2 ZFTRAF1 B3GALNT1 TAF13 JMY ARL1 USP46 KIAA1671 PPP4R4 HPS5 ANP32E SCARB2 YAF2 LDLRAD3 VAPA FAF2 UGT8 RIT1 ITGA5 UBE4A IL6ST ZNF268 SLC25A21 DUSP3 AIG1 ENTPD7 MAEA TSEN15 CA10 YIPF5 RABIF GRPEL2 LPGAT1 CHD9 CDC25C RETREG1 PHF11 RPAIN RFNG NPC1 SHMT1 SRFBP1 CEP83 NAPEPLD SYNGR2 H2AZ2 GINS4 NDFIP2 LRRC3 PRDM2 IBTK TLCD4 IDH1 LIPC GLRX TNFAIP3 ANLN CD9 USP47 LARP4 CES2 PAG1 BAD STMP1 NADK2 TUBA1A NPR3 ENAH RAB21 TPM1 GPD2 TSPAN9 GNAI3 EPG5 RRP7A FKBP3 SSU72 CPA4 ADH5 THRA PRKACB CENPK SPATS2L SCRIB RABL2A SMAD2 PDCD7 SLC37A3 NAB1 CT45A9 CCDC150 NIPAL4 H2AX DYRK2 SPC24 DENND6A RBIS ADIPOR2 ULBP1 PITPNA NEK9 RPSA KIF15 UGT2B7 SSR3 MB CREBL2 BRMS1L ZNF273 ZNF586 ACYP2 TIFA PLEKHA1 AP3M1 H3C8 INAVA MCM2 FTH1 TSFM KCTD9 METTL9 ALG10 RPP40 SH3BP5 C6orf47 RUFY2 WDHD1 TINAG MID1IP1 CCDC85B EXTL2 NQO1 GPR37 IVNS1ABP WNT5A EXO1 TRMT2B LOX H1-10 KLHL8 LSS NRDC DLX2 MRPL33 PRKAA2 H2BC12 FBXO7 CTTNBP2NL CXADR SGK3 RNASE4 THBS1 CT45A10 PHACTR4 SAA1 CLIP1 PID1 ZDHHC11 TTC33 PGRMC2 BCOR SNX6 SLC30A6 MYO6 JAK1 EREG TNFRSF12A AUH DUSP12 PLPBP WSB2 KLHL14 DYNLT3 TAF5 DNM1 PIM1 CNOT1 RAP1GDS1 ACSL4 NARS1 TRNP1 ERAP1 UACA CPEB4 PPME1 CARD8 TET2 DCTD TUSC3 SERP1 BAG2 KRTAP2-3 SUV39H2 RNF38 APOLD1 SUB1 RIMKLB ACOT4 MON2 GHDC AARS1 REV3L WNT3 ZNF480 ARLN TRIM45 FAM185A FANCA TESC PMAIP1 MED20 NEK6 MPC1 FAM32A TNRC6A SDHAF2 OPHN1 SMIM8 GXYLT1 EIF5A2 PGM2L1 IGFBP4 PHGDH TTC3 KGD4 PCBP2 PUDP NDUFS7 APBB2 TMEM70 BHLHE41 PRPF40A ASNS XRN1 MSI2 DPY19L1 DNAJC19 TKT PAPSS2 CYP2J2 SMARCE1 POP5 ARHGAP26 TMEM237 TRIB1 BORA SLFN5 SLC39A10 ADGRG1 PCGF5 SEC22C ANKRD46 NAA15 DYNLT1 ADM SLC30A7 LARP6 ATF3 MCM9 DIPK1A PARP14 GNB4 ZNG1F DDT AHNAK2 CCDC25 SRPK2 VTA1 MED28 RNMT MRFAP1L1 ULBP2 TRAM2 MPHOSPH6 CCBE1 RBPMS H3-3B WSCD1 NUP210 PDGFB SLC4A7 TRIM37 EPHA2 ZBTB39 UGGT2 IPO5 GCFC2 TMEM38B RPL22 PITRM1 COXFA4L3 SP140L SAYSD1 RHNO1 ELF3 NUMBL DUSP5 HMGB2 ZNF134 SLC1A4 HOOK3 CCDC69 RC3H2 SAA2 C2orf69 PRORP CCND2 RETREG2 GNA11 CT45A3 GPRASP3 POGLUT1 GABARAPL1 RGP1 NR4A2 GDAP1 MTFR2 APRT SH3BP4 PXYLP1 MRPS25 PPP6C CAST BIRC5 BLOC1S5 MIB1 HARS1 PEX11B MAP7D3 SNX16 FOXP1 SOWAHC GRK3 CCDC50 MDN1 CLOCK SERPINA1 POLR2L BARD1 CT45A7 SESN2 ELOVL6 MLF2 ARL6IP4 SERINC1 POLR1D NID1 UBR7 VPS41 COQ4 VBP1 CDC50A PLIN2 NMT1 TRADD PABPC4L GOLGA7 SLF2 INHBB SDC2 TMEM182 CDC7 SMAD5 CYB5B RAN SLC20A1 SLC27A2 SLC49A4 PAX8 SLC7A11 REEP3 PLA2G4A RAMAC ZNF449 TMEM65 USP37 TMEM64 AKAP10 KRCC1 MAN2A1 PIR PTPN2 RPL23 VCAN STYK1 PLGLB1 IRF9 MTHFD2 ISG20 NPTN COPE ADSS2 GM2A METTL15 RAD23A MMP14 PCYOX1 POLDIP2 HDAC11 TIMM17A TMED4 INHBA TGFBRAP1 MRGBP IL1RAP KCTD18 ANKRD1 KRT80 CLDN1 KCNJ14 CDC27 ALDH1A3 DHRS2 TOP1MT PSD3 DENND10 CAMTA1 PPP1R15B NDUFAF3 TRIM32 MYADM STRADA ECPAS ZC3H14 LEPR WWP2 ITGB1BP1 CRK PGAP6 ITGA6 ERI1 SNRNP27 UBE2A FAM131A LAMTOR4 ZNF658 PHF19 GOLT1A COG3 CHMP2B ZSCAN5A RAP1A ITSN2 MIER3 BTN3A2 PTPRJ DIP2B ATP7B GAN XXYLT1 ARRDC3 PIK3C2A RAB11FIP2 ASIC1 HIPK2 SLC41A3 HNRNPD PIK3R3 H4C15 DHFR2 WRN SLC8A1 SEC22A EDN1 RAB18 PSAT1 HDAC9 SIRAL2 DNAL1 GHR PDPR RALGAPA1 DNAJC27 XKR8 TRIML2 GJC1 C1GALT1C1L ASAP1 LDAH CT45A6 KMT2E NUBPL SMCO4 PNISR BAG1 CAPRIN1 MIPOL1 HUWE1 HMG20A AP3S2 DCUN1D4 HNRNPA3 NIPBL STAU2 SLC2A14 NXN LNP1 SLC39A14 UBE3C PAPOLA ZMPSTE24 NUP98 PPP2R5A MRPL49 VTI1B ECD CDK19 FBXO45 NCOA3 FAM117A PHF20L1 SPTLC1 EPAS1 LRP12 MACROD2 RFFL ALAD RAB31 ZBED3 EEF1A1 C11orf58 YWHAZ SGO1 CLIC4 ACVR2A VEZF1 CYB5R1 TMCO1 TNFSF9 MYNN MTMR11 UBTD2 HS2ST1 IMMP2L UBQLN1 SLC35D1 PNRC2 SERBP1 NEK1 MBNL1 ZCCHC10 FAM177A1 ZNF557 SRSF10 PCLO FAM131C CD109 MTMR9 RGS19 COQ2 GTF2H5 MED1 PPIA SLC35G2 FJX1 ELOVL4 PAFAH1B2 RTCA CDC45 RCOR1 STX4 AP1S2 PSMD5 FEM1C ATG4A CBR4 BICD1 MRE11 YWHAG DNAJB9 EI24 NRP1 CDC23 ABHD13 DCUN1D1 NCAPG RFC3 ABHD5 ZZZ3 SESN1 TICAM2 NCAPG2 SAA2-SAA4 ATP11C AKT3 ABHD16A MTOR BTF3L4 SNAP29 ZNF93 GALNT18 HMMR TOMM20 NR3C1 CSF2 MTRR ARSK ARHGAP5 MXI1 MYO1B DYNC2LI1 MELTF KIF11 IRF2BP2 EIF5 KMT5B TIMELESS SLC3A2 PLEKHB2 TMF1 TOGARAM1 ZCCHC17 RAD54B OSTM1 DSC2 CENPU FOXM1 SPRING1 CEP97 TMED7-TICAM2 NFATC2 KLF6 KLHDC3 FBXO11 SEC62 TLCD3A GCOM1 ZNF184 PAFAH2 DEPTOR FNIP2 TFRC ZNF33A PPP1R26 JADE1 NFE2L2 PAQR9 EMSY DENND5B BOD1 NECTIN3 SYT11 ABCA1 CLU SCML1 PVR FAM3C PTX3 CLDN11 CDC42 ABL2 BTBD3 NR2C1 CYBRD1 TIMP2 CCDC47 MCM10 CFL2 APEH ESYT1 C11orf96 VPS26C DERL1 ZNF681 TNFRSF9 TMEM183A ASAP2 PSME4 MRPL19 F3 PRC1 MAP2K5 GTF2H3 DCP2 LMBR1 KATNBL1 MET MCTP1 NME2 AGO1 TMTC3 CENPN ENC1 ANKFY1 NAV1 C8orf44-SGK3 SNRNP48 ENO3 HSBP1 LANCL2 EIF4EBP2 NSL1 VPS36 GPX8 LMBRD2 TARS3 GRSF1 POLR2M SUMO2 GPCPD1 TGM2 LACC1 FAM217B TANK S100PBP SORL1 KPNA1 TNKS SERF1B GNB5 GEN1 PABIR2 KDM2B STEAP1 TSPAN6 CDK16 CEP162 SCHIP1 PTPRK CWC15 C4orf46 PHLDA2 CENPQ CAT MED29 HMGN2 RAET1G RAVER2 C21orf91 ELAVL1 PRKCE MZT1 SVIL YTHDF2 RPL17-C18orf32 LPCAT3 DECR1 SDC1 SSX2IP ATG5 PIP4K2C SMURF2 DIXDC1 BET1L CHMP7 LAMTOR3 PPA2 DIS3L COX7A2 TLCD1 RPUSD4 NME1-NME2 FDXACB1 ALG10B RAD1 TIGAR TNFAIP8 SORD EPN1 RAB10 SLC25A15 CLGN UFM1 DSN1 HMGA2 NAPB DICER1 B4GALT2 SLC25A13 KRT8 ABCC3 ANGPTL4 RAB9A NOTCH2 PSMF1 DMKN ARMH4 SLU7 AGPAT5 DIPK2A ETS1 VHL WASL KLHL20 FERRY3 SNU13 ERLIN1 AMMECR1L HCCS FBXO22 QKI CTIF H3C10 CNOT11 TNC PEX19 STK17B NGF SERPINH1 GTF2IRD2 TUBE1 ANKRA2 MKRN1 SMARCA2 ATP6V0A4 NAAA BIVM-ERCC5 NIN MSTO1 RMI2 IFT46 SATB1 JPT1 ZNF33B PEX7 AMY2B RBM8A GALNT7 ZNG1E RALB OSBPL11 GPC4 ARL6IP1 RMI1 PCMTD1 FUNDC2 MBP COPS8 SRD5A1 STARD7 ZNF397 FASTKD2 TMX1 CTU2 UPP1 ARHGDIB HSD17B12 KATNAL1 BET1 LBR PTGR3 AMY1A EEF1AKMT3 CAND1 ZNF138 COL12A1 STK38 NFATC3 TRIM9 ZNF608 MOB3B UBE2K MAGOHB CRNKL1 DLX1 STIL USP42 DIDO1 OGFOD1 CAMLG SACK1B HDAC8 COLGALT1 GCHFR KCTD21 EMP3 SIX1 DDI2 DPH6 TET3 SLC5A3 AMY1B SETD5 AP3S1 SLC25A1 EIF4A2 SRSF1 RUNX2 CD46 UBE2F EID3 NEDD4 MTHFR ARID4B KLF11 MIGA1 VEGFC AKAP1 NABP1 POLR2I PXDN MMP3 CCDC82 ZNF706 ZC3HAV1L PWP1 PCCA TIMM44 DHRS7 NDFIP1 IPO11 LRRC70 MPDU1 RNASEH2A SPRED1 ERP29 OSGEPL1 TXNDC12 GLI2 ALS2 FRMD8 CPEB2 AP1S3 ARMC8 MAP3K20 INSIG2 RMND1 TENT5B MTPAP OXCT1 FMR1 CDC25A CIBAR1 BEX2 BRCA1 PAX2 ULBP3 ASPH AIMP1 BAHCC1 FGFR1 NDC1 FKTN POLQ FBH1 CPS1 DESI2 PRKAR2A GAREM1 TMEM167A SART1 HMGB1 ROR1 SANBR ZNF362 C6orf58 SASS6 ZNF367 ZNF726 RSF1 TADA2A UBL3 ARF3 DDIT4 NRG1 OXSR1 PABPC1L AXL AOC2 ZNHIT6 NETO2 DAG1 ACADM PPM1A TRDMT1 ATP8B1 PROSER1 TPK1 BCLAF1 CHAC1 SIKE1 MLLT10 FOXO3 ACTR2 RIMS1 GANAB FBXO4 AP1M2 GORASP1 SERF1A VPS54 PDZD2 WDR1 ELOA FRYL CDC37L1 ERCC5 PAK1IP1 TRIM2 GINM1 EVA1A KIAA1549L CLYBL HIVEP1 S100A3 SPART CEMIP2 GUK1 MRPL9 CRIM1 BEAN1 TET1 MMD NEDD4L RRAGD NEXN CCDC15 TPRG1L C1orf115 RANGRF N4BP2L2 TNFAIP6 FAM120C ZNF599 SYBU NSMCE3 CCND1 SDC4 CCDC88C RTTN NAP1L1 INSIG1 CSNK2A2 SUDS3 ARL2BP SMNDC1 CDK6 RFX2 MLLT3 CCNDBP1 OTUD1 SUSD6 PPP2R3C B4GALT1 JAG1 ERBB3 FAM117B MGST3 PTEN ADGRG6 EFCAB11 G0S2 ZNG1A SNX13 PNN OSMR BRD3 RGS2 VSIG10 MAPK6 TAOK3 H2AC11 PYGL PLGLB2 PIBF1 TMA16 LYPLAL1 LIN52 RFPL4A IDH3A HSPA4 PER3 BCAT1 ZNF276 MAPK3 IRAK1 TXNDC16 POLE3 HSPA13 PRMT6 KDM5A VCL NAT10 TPM3 SMARCC1 ALPK2 IFNLR1 TAPT1 DROSHA NEMP1 GFPT1 PCK2 SKIDA1 OTUD4 HIF1AN RAB6B AUNIP DENND4A FOXK1 CCDC43 ZBTB41 EIF2B1 PLSCR4 SRI TLR2 IFT56 RCHY1 PRKAR2B NUSAP1 KRABD4 FKBP7 RBM18 STX6 CDC42SE2 SLC7A1 SC5D WLS NUS1 KIAA1191 C5orf22 MORN4 SPNS2 SELENOI CNOT9 UBXN2A HIKESHI TPM4 BBC3 KCTD15 PHF10 TNFRSF19 C9orf40 IRX2 TTC17 GPAT3 STAM2 PTPRF ZER1 VANGL1 ALG9 MIOS RAB11FIP3 ATAD2B VCF1 VEZT AMY2A CLCN5 C12orf57 CSPG5 ARPIN-AP3S2 NRBF2 CARNMT1 DDTL YIF1A DNAJC15 PLSCR1 XK ERI2 DDAH1 PAIP1 PIP4K2B SLC25A40 POLH IGF2R YME1L1 PIGC ARHGEF18 USP25 RANBP17 KCNJ2 FOSL2 RPL7L1 PTAR1 ARL6 HPSE IGFBP6 RPS6KA1 FKBP9 SMYD3 TMEM150C LUZP2 PTGS2 EIF2A STRAP MLX JDP2 STC2 UBE2J1 SMC1A H4C14 PPM1H SLC26A2 NAT9 KLHL42 NDST1 ZNF714 ZSCAN26 SH3YL1 FIGN DCDC2 SERPINI1 CT45A2 GNPDA2 CD151 RAET1L NMU CCDC92 FNDC3A AFF4 ATP2B1 MARK1 LRR1 MKI67 AK4 TAF1D PROSER2 PAPPA NDUFS2 GMFB CCDC198 ATXN1L PATZ1 CT45A1 TJP2 MTAP PHKA1 CYFIP1 PADI2 EMB PAN3 HNRNPR DLD CFDP1 SND1 ZNF623 CDC42BPA NEURL1B VNN1 CASP6 SPIN4 NASP SP100 GNG4 NBPF3 AHNAK RAB5A SF3B6 ETNK1 ABCD3
Column: peerj-10-12832-s007.xlsx-Different_Gene-Gene_Symbol
Caption: (Fold Change > 1.5 and FDR < 0.05), compared with shCtrl cells (Fig. 3A, **Table S3**)  The differently expressed genes between shDIDO1 and shCtrl cell lines  Click here for additional data file

Genes (500): ROR1 CHAC1 UGT8 BAD SHMT1 GHR UBE2D2 CCL5 RALB GPAM CEBPG DNAJC15 SRD5A1 CDK16 GLS DNAJA2 SERPINA3 TSG101 CHSY1 ADSS2 USP47 USP46 TPM4 VHL VTI1B F3 ISG20 PAPPA EREG YWHAG CDK6 FOXO3 WNT3 GTF2H3 SLC7A1 GNAI3 GNB5 ELF3 USP1 H4C15 NR3C1 GLRX CYFIP1 H2AX RAD1 NRP1 FANCA UBE2K NDST1 NAPB TIGAR RFNG WASL SAA1 PCK2 STRADA NXN ETNK1 PAK1IP1 HDAC8 VCL POLR2L ACSL4 EIF2S1 PLA2G4A MCM2 PRKACB FTH1 ABHD5 GTF2H5 APPL1 RAB5A PPME1 INHBA PPM1A EPAS1 ASAH1 TJP2 RFC5 ASAP1 LPGAT1 STX4 GJC1 CSF2 CLDN11 CAST UBE2F PTGR3 EGFR PDGFB HDAC4 LAMTOR3 KIF11 WNT5A TIMP2 CYP2J2 AUH ABCC3 BHLHE41 CREB5 PPP2R5A ASPH LIPC LSS IDH3A DUSP3 WRN MGST3 SNTB2 USP6NL EEF1AKMT3 SUMO2 ATG4A UBE2R2 PSAT1 CDC42 RPL22 EIF2A IRF9 CLDN4 BET1L PHKA1 SMAD5 TKT JAG1 TAF5 TNFSF9 SP100 HMGB2 ALG5 AGPAT5 CDS2 ATP6V0A4 PIK3C2A HNRNPD RCOR1 GSK3B CDC23 IDH1 NFATC2 NUMBL GRB10 ASIC1 MTHFR SLC2A14 EIF5 PXYLP1 PHF10 PSMD5 H1-10 TRAF1 TOMM20 HS2ST1 TANK AKT3 ITGA5 KCNN4 SERPINA1 CLU PRKAA2 SPTLC1 CPSF6 CLDN1 PIK3R3 SLC8A1 HDAC9 IFNAR2 AGO4 HDAC11 NECTIN3 PGM2L1 KRT80 ITGA2 PRKCE ENTPD7 MAPK6 SRPK2 BTG2 TNFRSF9 BIRC5 GLI2 IRAK1 NEDD4 RPL37 DUSP12 MTHFD2 IGF2R CCND2 ITSN2 POLR2I OSMR EIF2AK4 NPR3 SQLE GEN1 SORD GRK3 ETS1 CDC25C CPS1 DNAJB9 KCNJ14 MYO6 SEPSECS JAK1 CCND1 PSMF1 PLA2G12A ZEB2 AGO1 IGFBP4 PPP1R7 AK4 HACD3 UBE4A CDC27 GPD2 ARHGAP5 ARHGDIB KCNJ2 BARD1 TAF13 CRK DNAJC19 DHRS2 ACADM DNAJC27 SERBP1 UPP1 ANLN TNFRSF12A RUNX2 NGF PER3 RPL7L1 USP25 ADIPOR2 CLOCK FGFR1 EPN1 DPYD NTN4 IL6ST ACVR2A TRADD ANKFY1 SH3BP4 HIPK2 PTX3 LOX PMAIP1 MED1 GM2A SMARCE1 NRG1 PAIP1 EBI3 APRT NME2 ERCC5 ARHGAP26 TIMM17A ERAP2 NADK2 TGFA YWHAZ TGM2 ENAH CHMP2B TARS3 INSIG1 CFL2 SMURF2 OXCT1 RGS2 TAOK3 NQO1 RPS6KA1 ALS2 MTMR9 PTPRJ SLC25A13 CXADR PCYOX1 SCRIB PHGDH ARID4B TUBA1A TNFAIP6 TNFAIP3 UBE3A AP1S2 SMAD6 LBR RAB3B DHFR2 NCOA3 ADIPOR1 MAPK3 NOTCH2 BBC3 FOXO1 NARS1 INHBB CES2 SDC1 EPHA2 RCC1 ALAD ADH5 NDUFS2 PMVK CDC7 ITGA6 ALDH1A3 KRT8 GPX8 ENC1 MTOR VPS36 TICAM2 PIP4K2B THRA ABCA1 ACOT4 GNG4 PADI2 SDC2 MAP2K5 PAG1 USP42 PARP14 PECR MMP14 HSPA13 APH1B ARHGEF18 GFPT1 PPP2R1B TPK1 GNA11 ARF3 TFRC AARS1 EXO1 FKBP4 UGT2B7 AKAP1 BAG1 PAFAH1B2 NFE2L2 RAN BORA ELOVL6 HSP90AA1 SGMS1 FNBP1 DYNLT1 ABHD16A CAND1 HSD17B12 PRUNE1 LPCAT3 SC5D ERBB3 TXNDC12 DDT USP37 AKAP10 MMP3 CDK19 PTPN2 NDUFS7 RALBP1 MRE11 MET ACTR2 ERP29 ATF3 ATP2B1 SCHIP1 EDN1 TLR2 ATG5 VPS41 SMARCC1 GABARAPL1 ELAVL1 CSNK2A2 EXTL2 CDC45 TDG NFATC3 EIF4EBP2 AP1S3 TPM3 ITGB3 ACO1 HMMR PDPK1 ASNS GNB4 KLF6 DPH6 PICALM RABIF PSME4 COL12A1 JMY PPIP5K2 RFC3 CAT HSPA4 PIP4K2C ABL2 AOC2 HHAT XRCC4 DLD PAPSS2 HARS1 RPS2 KPNA1 PRC1 CXCL3 RAB11FIP2 IGFBP6 MCM9 EIF2S2 LEPR TNKS MARK1 SUV39H2 CCNE2 PYGL HMGA2 AP1M2 PTPRK PTGS2 PLEKHA1 PIM1 IL1RAP PAPOLA SLC27A2 PPM1H VAPA VEGFC PRKAR2A TSPAN6 PTPRF NAPEPLD SKP2 DDIT4 PCCA COPE HIF1AN SMAD2 DNM1 GPAT3 IPO5 MAP3K20 RAP1A UBE2J1 MTAP AHNAK PRKAR2B GPR37 SMARCA2 GNPDA2 TIMM44 SUDS3 SELENOI CUL3 UBE2A THBS1 EIF4E DMD POLR1D TIFA BCAT1 NAAA SSX2IP DAG1 CTH SMC1A CEMIP2 TUBE1 PDSS1 SDC4 PTEN TPM1 EIF2B1 MED20 CDC25A ANKRA2 BRCA1 CLIP1 NEDD4L HMGB1 DUSP5
Column: peerj-10-12832-s008.xlsx-Detail-Molecules
Caption: (Z-score = −5.369), cell survival (Z-score = −5.349) were significantly suppressed (Fig. 3C and **Table S4**)  The DEGs between shDIDO1 and shCtrl cell lines in the classical signal pathways  Click here for additional data file

Genes (27): TIPIN CHORDC1 DTX3L NIP7 TAF15 EIF4A2 USP1 LPIN1 ZNF664 WWC2 LTV1 ATF5 FAM111A ZNF326 GTF3C6 BRIX1 UHMK1 NOL11 HMGCS1 SMURF2 EHD1 N4BP2 DIDO1 FJX1 IDI1 FRMD6 ZC3H18
Column: peerj-10-12832-s006.xls-Sheet1-Gene_Name
Caption: down-regulated expression genes (log2 (change fold) > 1, P < 0.05) for further analysis (**Table S2**)  The top 30 down-regulated genes in K562 and HUVEC co-cultured cell lines  Click here for additional data file

Genes (30): DIDO1 PTGS2 MKI67 EPHA2 PIM1 RUNX2 RPS6KA1 EEF1A1 CCND1 NRG1 EGFR NR4A2 ATF3 SRPK2 TLR2 CSF2 SKP2 PRKCE HMGB1 MET FOXO3 VEGFC JAG1 EIF4E BTG2 CDK6 YWHAZ NGF WNT5A FOXM1
Column: peerj-10-12832-s010.xlsx-RT-PCR_验证-Relative_mRNA_level_Gene_GAPDH
Caption: probes were identified by qRT-PCR as their expression pattern were similar to the GeneChip (**Table S6**)  The RT-PCR analysis of the 30 down-regulated genes in shDIDO1 cell lines  Click here for additional data file

Genes (33): NR4A2 EIF4E RPS6KA1 JAG1 EGFR RUNX2 PTGS2 YWHAZ TLR2 ATF3 EED BTG2 CCND1 NGF WNT5A FOXO3 WWP2 PIM1 CDK6 DIDO1 PRKCE MKI67 EEF1A1 HMGB1 SKP2 VEGFC NRG1 MET EPHA2 CSF2 SRSF1 SRPK2 FOXM1
Column: peerj-10-12832-s009.xlsx-Sheet-Symbol
Caption: cells, and which are involved in tumorigenesis and development, were selected for further analysis (**Table S5**)  The expression abundance of genes used for the interaction network assay  Click here for additional data file

Genes (30): PRKCE VEGFC ATF3 FOXM1 EEF1A1 YWHAZ SRPK2 WNT5A MET BTG2 SKP2 NR4A2 TLR2 NRG1 PTGS2 MKI67 EPHA2 NGF EIF4E RUNX2 CDK6 FOXO3 PIM1 RPS6KA1 EGFR HMGB1 JAG1 GAPDH CCND1 CSF2
Column: peerj-10-12832-s005.doc-0-Gene_symbol
Caption: endogenous control. The primers sequences and the length of the amplifications were shown in **Table S1**  The primers used for QRT-PCR  Click here for additional data file

Paper: PMC8815367
